Paper: PMC11866214
Gene lists read by software from the paper's tables and supplementary files (Rummagene). Names were converted to human gene symbols, whatever the organism studied; row order is not kept.

Column: 101174.nxml-Table_1-Name
Genes (16): ESR1, MMP9, KDR, MTOR, CASP3, PPARG, AR, AKT1, SRC, TP53, HSP90AA1, EGFR, HIF1A, STAT3, MDM2, PIK3CA
